Paper: PMC9592824
Gene lists read by software from the paper's tables and supplementary files (Rummagene). Names were converted to human gene symbols, whatever the organism studied; row order is not kept.

Column: DataSheet1.csv--GENE
Caption: Click here for additional data file
Genes (23): TAS2R19 TAS2R14 TAS2R38 TAS2R4 TAS2R46 TAS2R3 TAS2R41 TAS2R5 TAS2R1 TAS2R13 TAS2R50 TAS2R30 TAS2R16 TAS2R60 TAS2R8 TAS2R31 TAS2R40 TAS2R39 TAS2R42 TAS2R7 TAS2R10 TAS2R9 TAS2R20
